Paper: PMC12361885
Source: Rummagene, which extracts columns of genes from supplementary tables. Genes are given as human symbols even where the study used another organism, and not in the table's order.

Column: crc-25-0182_supplementary_table_s4_suppst4.xlsx-Sheet1-Unnamed_47; crc-25-0182_supplementary_table_s4_suppst4.xlsx-Sheet1-Unnamed_60; crc-25-0182_supplementary_table_s4_suppst4.xlsx-Sheet1-Unnamed_62
Genes (28): APC, ARID4A, ASXL1, ATM, ATR, ATRX, BCOR, BRAF, CHEK2, CTNNB1, ERBB2, ERBB3, FANCC, FUBP1, KLF5, KMT2D, KRAS, MAP2K1, PTPRS, PTPRT, RNF43, SETD2, SLX4, SMAD4, SOX9, TCF7L2, TP53, ZRSR2

Column: crc-25-0182_supplementary_table_s5_suppst5.xlsx-Sheet1-Unnamed_47; crc-25-0182_supplementary_table_s5_suppst5.xlsx-Sheet1-Unnamed_60; crc-25-0182_supplementary_table_s5_suppst5.xlsx-Sheet1-Unnamed_62
Genes (48): AMER1, APC, ARID1A, ARID1B, ASXL2, ATRX, AXIN2, BCORL1, BRAF, CTNNB1, EED, EP300, ERCC2, ERF, FAT1, FBXW7, FOXP1, GNAQ, HLA-A, KMT2A, KMT2C, KMT2D, KRAS, LRP1B, LZTR1, MAP2K1, MLH1, MSH2, NCOR1, PBRM1, PIK3CA, PMS2, PTPRD, PTPRT, RAD21, SETD2, SH2B3, SH2D1A, SMARCB1, SOX9, TBX3, TCF7L2, TET1, TGFBR2, TP53, TP53BP1, ZFP36L2, ZRSR2

Column: crc-25-0182_supplementary_table_s6_suppst6.xlsx-Sheet1-Supplementary_Table_S6_Oncogenic_mutations_in_a_3_mm_TA_with_MB_of_6_45; crc-25-0182_supplementary_table_s6_suppst6.xlsx-Sheet1-Unnamed_61; crc-25-0182_supplementary_table_s6_suppst6.xlsx-Sheet1-Unnamed_63
Genes (552): A2M, ABCA3, ABCC11, ABCC12, ACADL, ACE, ACER3, ACP5, ADAMTS5, ADAP2, ADCY8, ADGRA3, ADGRB3, ADGRD1, ADGRG4, ADGRL3, ADPRHL1, AFG3L2, AGR2, AGRN, AHNAK2, AK2, AKAP8, AMN1, ANKRD13A, ANKRD26, ANKRD36, ANKRD66, ANO7, ANP32B, ANTXR1, ANXA11, AP2A2, APC, APC2, APLNR, ARAP1, ARHGEF10, ARHGEF16, ARID3C, ASAP3, ASS1, ASTE1, ASXL1, ATG9B, ATP13A2, ATP1A4, ATP6V0E2, ATP6V1G3, ATP8A2, ATRX, AUH, AXDND1, BACE2, BAMBI, BCL9L, BICD1, BNIP5, BOC, BUD23, C1QTNF7, C1orf105, C1orf141, C2orf72, C3, CABP2, CACNA1G, CACNA1H, CAGE1, CALHM3, CALHM6, CAND2, CANX, CASKIN2, CCDC116, CCDC185, CCDC88C, CD226, CD86, CDC42BPG, CDK17, CDK5RAP2, CEBPE, CECR2, CELF2, CELF4, CENPC, CEP295, CFAP221, CFTR, CHAF1B, CHIA, CLCN1, CLPP, CNTFR, CNTNAP2, COBL, COG5, COL22A1, COL25A1, COL4A3, COL5A1, COL5A2, COL6A3, COL6A5, CREB3, CRHBP, CRLF2, CRYGA, CSMD3, CTNNB1, DAB2, DACH2, DAPK1, DARS2, DBH, DCAF12L2, DCAF16, DCHS2, DGAT2L6, DGKI, DHRS7, DHX34, DHX38, DIP2C, DIPK2A, DISP1, DISP3, DLC1, DMP1, DMPK, DNAH1, DNAH12, DNAH9, DNAI3, DNAJC10, DNMT3A, DOCK10, DOCK3, DPP6, DSCAM, DVL2, DYRK4, EHD2, EIF5, ELAVL4, ELL3, EMC9, EML6, ENTREP1, EPB41L4A, ERBB3, ERICH6B, ERO1B, ETV7, EVC2, F2RL3, FAH, FAM8A1, FANCI, FASLG, FASN, FASTKD2, FAXDC2, FBN1, FBN2, FBXL13, FILIP1, FIP1L1, FIRRM, FKBP10, FLOT2, FLT4, FN1, FOCAD, FPGS, FRAS1, FZD10, GABARAPL1, GABRA6, GABRB3, GABRG3, GAL3ST3, GALM, GART, GATA3, GATA4, GCG, GDF11, GEMIN8, GINS2, GJC2, GLI2, GNAL, GNAT3, GNL1, GNL2, GNPTG, GOT2, GPLD1, GPR107, GRAP2, GRID2, GRIK3, GRIN2C, GRM3, GTF2B, GTF2H3, HABP2, HAGH, HAL, HDGFL3, HEATR6, HGSNAT, HHAT, HLA-DQA1, HMCN1, HNRNPF, HNRNPK, HNRNPM, HNRNPUL2, HSPA1L, HSPB3, HTR3D, IFI44, IFT140, IGDCC4, IL9R, ING4, INPP4B, INPP5A, INSM1, IPO13, IPO5, IQSEC3, ISYNA1, ITGA10, ITGBL1, JAKMIP3, KCNK2, KCNK7, KCNQ1, KCNQ2, KHDC1, KIAA0408, KIF1C, KIRREL2, KLK8, KPRP, KRT24, KRT6A, KRT81, KRTAP10-9, KRTAP19-6, KRTAP26-1, KRTAP5-2, KRTCAP3, LAMA4, LARP4B, LATS2, LCP2, LDHD, LECT2, LRGUK, LRP3, LRRC4B, LRRC52, LRRK1, LRRK2, LY6G5B, MADCAM1, MAMLD1, MAP2K1, MAP3K11, MAP3K4, MAP3K5, MAP7D1, MAPK10, MBOAT1, MBTPS1, MED1, MED13, MED16, MEGF10, MEN1, MFSD6, MGAT5B, MIDN, MIGA2, MIX23, MKRN3, MRC1, MRPL18, MTCL3, MTMR14, MTMR8, MTR, MYL1, NAALAD2, NADK, NARS1, NBAS, NCBP3, NCKAP1L, NDST2, NDUFA9, NEBL, NEK10, NFKBIL1, NFRKB, NGFR, NISCH, NOL6, NOL8, NOM1, NOX1, NOXRED1, NR2C2AP, NR3C2, NR4A3, NSD2, NT5C1B, NUFIP1, NUP214, NUP98, NUSAP1, ODAM, OFD1, OGDHL, OPCML, OR10R2, OR10Z1, OR2L2, OR5H1, OR6V1, OR9A4, OSBPL3, PACRGL, PAK3, PAQR7, PCBP1, PCDH17, PCDH19, PCDHGA12, PCDHGA6, PDHA1, PDPR, PDZD2, PDZD4, PER1, PER3, PGAP3, PGM2L1, PHF21B, PHF8, PIK3R6, PITPNC1, PKD1L2, PKP1, PLA2G4D, PLCD4, PLEC, PLG, PLPPR4, PLS1, PNPLA6, POLE, POLR1A, POLR1F, POLR3B, POU4F3, PPL, PPP1CC, PPP1R26, PRAF2, PRDM2, PRICKLE2, PRSS27, PSG9, PSMA8, PSMD4, PTDSS2, PTK7, PTOV1, PTPA, PTPRS, PTPRZ1, QTRT1, RAB3IL1, RABGGTB, RAD54L2, RADIL, RASGRF1, RBBP4, RBM24, RCOR3, RDH8, RELL2, RFX1, RFX8, RGS10, RIMS2, RIPK4, RIPOR2, RNF138, ROS1, RPGR, RREB1, RRM2B, RTEL1, RTF1, RTTN, RYR1, SBF2, SCN9A, SDC4, SEMA4D, SERAC1, SEZ6L, SGIP1, SGSM2, SHANK2, SHC2, SLC18A3, SLC25A13, SLC25A18, SLC26A8, SLC36A2, SLC38A7, SLC47A2, SLC6A17, SLCO1B1, SLCO1C1, SLCO3A1, SLITRK2, SLITRK4, SLX4, SMARCD3, SMG5, SMURF2, SNAPC2, SNX1, SNX15, SNX19, SORBS2, SOX9, SP140L, SPATA19, SPG7, SPINDOC, SPTAN1, SPTBN1, SRSF6, SS18, STARD9, STIM2, STYX, SUGCT, SUPT5H, SUPT6H, SV2C, SYCP2L, SYNE4, SYT2, TAAR9, TAB2, TAS2R7, TCF7L2, TEAD4, TECR, TEK, TENT5D, TFF1, TGM3, THSD7A, TIGD1, TJP3, TLE6, TLR1, TMEM116, TMUB2, TMX3, TOB2, TPBG, TPM3, TPM4, TPTE, TRIM58, TRIM71, TRPC6, TRPS1, TRRAP, TSC2, TTLL8, TTN, TUBE1, UBA1, UBAP1L, UBE2L3, UBE2Q2, UBN1, UBR5, UFL1, ULK4, UROC1, USH1G, USP17L2, USP27X, USP33, USP46, VAV3, VCX, VWA3A, VWA5A, VWDE, WDR13, WDR20, WDR47, WDR70, WIPF1, WNK3, YIPF6, YME1L1, ZAP70, ZBED2, ZBTB18, ZBTB48, ZDHHC1, ZFAND6, ZFAT, ZFHX4, ZFP28, ZFP36L2, ZMYM4, ZMYND8, ZNF180, ZNF385D, ZNF423, ZNF436, ZNF607, ZNF692, ZNF75D, ZNF800, ZNF835, ZNF878, ZNF92, ZNFX1, ZNRF4, ZP2, ZRANB3, ZSCAN10, ZWINT

Column: crc-25-0182_supplementary_table_s6_suppst6.xlsx-Sheet1-Unnamed_48
Genes (553): A2M, ABCA3, ABCC11, ABCC12, ACADL, ACE, ACER3, ACP5, ADAMTS5, ADAP2, ADCY8, ADGRA3, ADGRB3, ADGRD1, ADGRG4, ADGRL3, ADPRHL1, AFG3L2, AGR2, AGRN, AHNAK2, AK2, AKAP8, AMN1, ANKRD13A, ANKRD26, ANKRD36, ANKRD66, ANO7, ANP32B, ANTXR1, ANXA11, AP2A2, APC, APC2, APLNR, ARAP1, ARHGEF10, ARHGEF16, ARID3C, ASAP3, ASS1, ASTE1, ASXL1, ATG9B, ATP13A2, ATP1A4, ATP6V0E2, ATP6V1G3, ATP8A2, ATRX, AUH, AXDND1, BACE2, BAMBI, BCL9L, BICD1, BNIP5, BOC, BUD23, C1QTNF7, C1orf105, C1orf141, C2orf72, C3, CABP2, CACNA1G, CACNA1H, CAGE1, CALHM3, CALHM6, CAND2, CANX, CASKIN2, CCDC116, CCDC185, CCDC88C, CD226, CD86, CDC42BPG, CDK17, CDK5RAP2, CEBPE, CECR2, CELF2, CELF4, CENPC, CEP295, CFAP221, CFTR, CHAF1B, CHIA, CLCN1, CLPP, CNTFR, CNTNAP2, COBL, COG5, COL22A1, COL25A1, COL4A3, COL5A1, COL5A2, COL6A3, COL6A5, CREB3, CRHBP, CRLF2, CRYGA, CSMD3, CTNNB1, DAB2, DACH2, DAPK1, DARS2, DBH, DCAF12L2, DCAF16, DCHS2, DGAT2L6, DGKI, DHRS7, DHX34, DHX38, DIP2C, DIPK2A, DISP1, DISP3, DLC1, DMP1, DMPK, DNAH1, DNAH12, DNAH9, DNAI3, DNAJC10, DNMT3A, DOCK10, DOCK3, DPP6, DSCAM, DVL2, DYRK4, EHD2, EIF5, ELAVL4, ELL3, EMC9, EML6, ENTREP1, EPB41L4A, ERBB3, ERICH6B, ERO1B, ETV7, EVC2, F2RL3, FAH, FAM8A1, FANCI, FASLG, FASN, FASTKD2, FAXDC2, FBN1, FBN2, FBXL13, FILIP1, FIP1L1, FIRRM, FKBP10, FLOT2, FLT4, FN1, FOCAD, FPGS, FRAS1, FZD10, GABARAPL1, GABRA6, GABRB3, GABRG3, GAL3ST3, GALM, GART, GATA3, GATA4, GCG, GDF11, GEMIN8, GINS2, GJC2, GLI2, GNAL, GNAT3, GNL1, GNL2, GNPTG, GOT2, GPLD1, GPR107, GRAP2, GRID2, GRIK3, GRIN2C, GRM3, GTF2B, GTF2H3, HABP2, HAGH, HAL, HAPSTR2, HDGFL3, HEATR6, HGSNAT, HHAT, HLA-DQA1, HMCN1, HNRNPF, HNRNPK, HNRNPM, HNRNPUL2, HSPA1L, HSPB3, HTR3D, IFI44, IFT140, IGDCC4, IL9R, ING4, INPP4B, INPP5A, INSM1, IPO13, IPO5, IQSEC3, ISYNA1, ITGA10, ITGBL1, JAKMIP3, KCNK2, KCNK7, KCNQ1, KCNQ2, KHDC1, KIAA0408, KIF1C, KIRREL2, KLK8, KPRP, KRT24, KRT6A, KRT81, KRTAP10-9, KRTAP19-6, KRTAP26-1, KRTAP5-2, KRTCAP3, LAMA4, LARP4B, LATS2, LCP2, LDHD, LECT2, LRGUK, LRP3, LRRC4B, LRRC52, LRRK1, LRRK2, LY6G5B, MADCAM1, MAMLD1, MAP2K1, MAP3K11, MAP3K4, MAP3K5, MAP7D1, MAPK10, MBOAT1, MBTPS1, MED1, MED13, MED16, MEGF10, MEN1, MFSD6, MGAT5B, MIDN, MIGA2, MIX23, MKRN3, MRC1, MRPL18, MTCL3, MTMR14, MTMR8, MTR, MYL1, NAALAD2, NADK, NARS1, NBAS, NCBP3, NCKAP1L, NDST2, NDUFA9, NEBL, NEK10, NFKBIL1, NFRKB, NGFR, NISCH, NOL6, NOL8, NOM1, NOX1, NOXRED1, NR2C2AP, NR3C2, NR4A3, NSD2, NT5C1B, NUFIP1, NUP214, NUP98, NUSAP1, ODAM, OFD1, OGDHL, OPCML, OR10R2, OR10Z1, OR2L2, OR5H1, OR6V1, OR9A4, OSBPL3, PACRGL, PAK3, PAQR7, PCBP1, PCDH17, PCDH19, PCDHGA12, PCDHGA6, PDHA1, PDPR, PDZD2, PDZD4, PER1, PER3, PGAP3, PGM2L1, PHF21B, PHF8, PIK3R6, PITPNC1, PKD1L2, PKP1, PLA2G4D, PLCD4, PLEC, PLG, PLPPR4, PLS1, PNPLA6, POLE, POLR1A, POLR1F, POLR3B, POU4F3, PPL, PPP1CC, PPP1R26, PRAF2, PRDM2, PRICKLE2, PRSS27, PSG9, PSMA8, PSMD4, PTDSS2, PTK7, PTOV1, PTPA, PTPRS, PTPRZ1, QTRT1, RAB3IL1, RABGGTB, RAD54L2, RADIL, RASGRF1, RBBP4, RBM24, RCOR3, RDH8, RELL2, RFX1, RFX8, RGS10, RIMS2, RIPK4, RIPOR2, RNF138, ROS1, RPGR, RREB1, RRM2B, RTEL1, RTF1, RTTN, RYR1, SBF2, SCN9A, SDC4, SEMA4D, SERAC1, SEZ6L, SGIP1, SGSM2, SHANK2, SHC2, SLC18A3, SLC25A13, SLC25A18, SLC26A8, SLC36A2, SLC38A7, SLC47A2, SLC6A17, SLCO1B1, SLCO1C1, SLCO3A1, SLITRK2, SLITRK4, SLX4, SMARCD3, SMG5, SMURF2, SNAPC2, SNX1, SNX15, SNX19, SORBS2, SOX9, SP140L, SPATA19, SPG7, SPINDOC, SPTAN1, SPTBN1, SRSF6, SS18, STARD9, STIM2, STYX, SUGCT, SUPT5H, SUPT6H, SV2C, SYCP2L, SYNE4, SYT2, TAAR9, TAB2, TAS2R7, TCF7L2, TEAD4, TECR, TEK, TENT5D, TFF1, TGM3, THSD7A, TIGD1, TJP3, TLE6, TLR1, TMEM116, TMUB2, TMX3, TOB2, TPBG, TPM3, TPM4, TPTE, TRIM58, TRIM71, TRPC6, TRPS1, TRRAP, TSC2, TTLL8, TTN, TUBE1, UBA1, UBAP1L, UBE2L3, UBE2Q2, UBN1, UBR5, UFL1, ULK4, UROC1, USH1G, USP17L2, USP27X, USP33, USP46, VAV3, VCX, VWA3A, VWA5A, VWDE, WDR13, WDR20, WDR47, WDR70, WIPF1, WNK3, YIPF6, YME1L1, ZAP70, ZBED2, ZBTB18, ZBTB48, ZDHHC1, ZFAND6, ZFAT, ZFHX4, ZFP28, ZFP36L2, ZMYM4, ZMYND8, ZNF180, ZNF385D, ZNF423, ZNF436, ZNF607, ZNF692, ZNF75D, ZNF800, ZNF835, ZNF878, ZNF92, ZNFX1, ZNRF4, ZP2, ZRANB3, ZSCAN10, ZWINT
